Paper: PMC8630910
Source: Rummagene, which extracts columns of genes from supplementary tables. Genes are given as human symbols even where the study used another organism, and not in the table's order.

Column: 13075_2021_Article_2660.nxml--Gene_SNP_rsID
Caption: lower principal component 1 scores across both of the cell types (|loadings|> 0.7) (Table **2**)  Co-expression networks, genes associated with lower principal component 1 scores (|loadings|> 0.7). These gene sets represent a set of co-expressed genes that explain the most variance in each dataset. A large portion of the genes are shared; however, classical cells demonstrate a much larger co-expression networkCCR2CCR5IDO1IFIH1IFIT3IL23ASTAT3STAT5TLR3IL12BTRAF6FLT3CTLA4CXCR7CD80
Genes (6): IRF5, IRF7, ITGAM, PTPN22, SPP1, TNFAIP3

Column: 13075_2021_Article_2660.nxml--Associated_transcript
Genes (19): ARG1, CD274, FCER1G, IFIT5, IL1A, IL1B, IL5, IL7R, IRF1, IRF4, IRF8, JAK1, STAT1, STAT2, TCF4, TLR3, TLR7, TNF, TYK2

Column: 13075_2021_Article_2660.nxml--Classical
Genes (17): CCR6, CD36, CD86, CSF2, FCER1G, IFIT2, IFNB1, IL15, IL2, ITGAE, LILRA4, PRDM1, STAT6, TICAM1, TLR8, TYK2, VCAN

Column: 13075_2021_Article_2660.nxml--Shared
Genes (14): ACKR3, CCR2, CCR5, CD80, CTLA4, FLT3, IDO1, IFIH1, IFIT3, IL12B, IL23A, STAT3, TLR3, TRAF6
